Paper: PMC5975392
Source: Rummagene, which extracts columns of genes from supplementary tables. Genes are given as human symbols even where the study used another organism, and not in the table's order.

Column: 13071_2018_2910_MOESM1_ESM.docx-0-Fragment_No
Caption: PCR was carried out as described previously [**1**]  Table S1. Primers used to amplify and sequence the mitochondrial genome of Digramma interrupta and Ligula intestinalis. (DOCX 15 kb)
Genes (8): F7 F3 ATP5PF F5 F2 F9 F10 F8
